Source: Rummagene, which extracts columns of genes from supplementary tables. Genes are given as human symbols even where the study used another organism, and not in the table's order.

Genes (208): ACACA, ACTB, ACVRL1, ADAR, AKT1S1, ANXA1, AR, ARAF, ARID1A, ATM, ATP5PD, ATR, AXL, BAD, BAK1, BAP1, BAX, BBC3, BCL2, BCL2A1, BCL2L1, BCL2L11, BECN1, BID, BRAF, BRD4, CASP3, CASP7, CASP9, CAV1, CCNB1, CCND1, CCNE1, CD274, CD44, CDH1, CDH2, CDH3, CDK1, CDKN1A, CDKN1B, CDKN2A, CHEK1, CHEK2, CLDN7, COL6A1, COPS5, COX4I1, CTNNB1, CXCR4, DIRAS3, DPP4, DUSP4, DVL3, E2F1, EEF2, EEF2K, EGFR, EIF4E, EIF4EBP1, EIF4G1, ELK1, ERBB2, ERBB3, ERCC1, ERCC4, ERCC5, ERRFI1, ESR1, ETS1, FASN, FN1, FOSL1, FOXM1, FOXO3, G6PD, GAB2, GAPDH, GATA3, GLS, GSK3B, GYS1, H2AX, HIF1A, HK2, HSBP1, HSPA1A, IGF1R, IGFBP2, IGFBP5, INPP4B, INSR, IRF1, IRS1, ITGA2, ITGB1, JAK2, JUN, KAT2A, KDR, KIT, KRT19, LCK, LDHA, MAP2K1, MAP2K2, MAPK14, MAPK8, MAPK9, MCL1, MDM2, MET, MIF, MMP2, MSH2, MSH6, MT-CO2, MTOR, MYC, MYH11, MYH9, NAPSA, NDRG1, NDUFB4, NF2, NKX2-1, NOTCH1, NOTCH3, NR2F2, NRAS, NRG1, PARK7, PARP1, PCNA, PDCD4, PDGFRB, PDPK1, PEA15, PECAM1, PGR, PIK3CB, PIK3R1, PLCG2, PLK1, PMS2, PPIF, PREX1, PRKAA1, PRKCD, PTEN, PTGS2, PTK2, PTPN11, PXN, PYGB, PYGM, RAB25, RAD50, RAD51, RAF1, RB1, RBM15, RELA, RHEB, RICTOR, ROCK1, RPA2, RPS6, RPS6KB1, RPTOR, SCD, SDHA, SDHB, SERPINE1, SHC1, SMAD1, SMAD3, SMAD4, SOD2, SRC, STAT3, STAT5A, STMN1, SYK, TFAM, TFRC, TGM2, TP53BP1, TSC1, TSC2, TUBA1A, TWIST2, TYRO3, UBAC1, UGT1A1, UQCRC2, VDAC1, VIM, WWTR1, XBP1, XIAP, XPA, XRCC1, YAP1, YBX1, YWHAB, YWHAE, YWHAZ
Column: oncotarget-09-18422-s002.xlsx-FoldChangeCancerVsNormal-Protein_Name
Caption: several proteins that were differentially expressed in ESCC cell lines as compared to Het-1A (**Supplementary Table 1**)

Genes (163): ACACA, ACVRL1, ADAR, AKT1S1, ANXA1, AR, ARAF, ATM, ATP5PD, ATR, BAD, BAK1, BAP1, BAX, BCL2, BCL2L1, BCL2L11, BECN1, BID, BRAF, BRCA2, CASP7, CASP8, CAV1, CCNB1, CCND1, CCNE1, CD274, CDH1, CDH2, CDKN1A, CDKN1B, CDKN2A, CHEK1, CHEK2, CLDN7, COL6A1, COPS5, COX4I1, CTNNB1, DIABLO, DIRAS3, DVL3, E2F1, EEF2, EEF2K, EGFR, EIF4E, EIF4EBP1, EIF4G1, ERBB2, ERBB3, ERCC1, ERRFI1, ESR1, ETS1, FASN, FN1, FOXM1, FOXO3, G6PD, GAB2, GAPDH, GATA3, GSK3B, GYS1, IGF1R, IGFBP2, INPP4B, IRS1, ITGA2, ITGB1, JUN, KAT2A, KDR, KIT, LCK, MAP2K1, MAP2K2, MAPK14, MAPK8, MAPK9, MCL1, MDM2, MET, MSH2, MSH6, MTOR, MYC, MYH11, MYH9, NAPSA, NDRG1, NF2, NKX2-1, NOTCH1, NRAS, NRG1, PARK7, PARP1, PCNA, PDCD4, PDGFRB, PDPK1, PEA15, PECAM1, PGR, PIK3R1, PMS2, PPIF, PREX1, PRKAA1, PRKCD, PTEN, PTGS2, PTK2, PXN, PYGB, RAB25, RAD50, RAD51, RAF1, RB1, RBM15, RELA, RICTOR, RPS6, RPS6KB1, RPTOR, SCD, SDHA, SERPINE1, SETD2, SHC1, SMAD1, SMAD3, SMAD4, SNAI1, SRC, SRSF1, STAT3, STAT5A, STMN1, SYK, TFRC, TGM2, TP53BP1, TSC1, TSC2, TWIST2, TYRO3, UBAC1, UGT1A1, UQCRC2, VDAC1, VHL, WWTR1, XRCC1, YAP1, YBX1, YWHAB, YWHAE, YWHAZ
Column: oncotarget-09-18422-s004.xlsx-Previous_Standard_Ab_List_218-Gene_Name
Caption: in the RPPA Array Core website of MD Anderson Cancer Centre is provided in **Supplementary Table 3**

Genes (212): ACACA, ACTB, ACVRL1, ADAR, AKT1S1, ANXA1, AR, ARAF, ARID1A, ATM, ATP5PD, ATR, BAD, BAK1, BAP1, BAX, BBC3, BCL2, BCL2A1, BCL2L1, BCL2L11, BECN1, BID, BRAF, CASP3, CASP7, CASP8, CASP9, CAV1, CCNB1, CCND1, CCNE1, CD274, CD44, CDH1, CDH2, CDH3, CDK1, CDKN1A, CDKN1B, CDKN2A, CHEK1, CHEK2, CLDN7, COL6A1, COPS5, COX4I1, CTNNB1, CXCR4, DIABLO, DIRAS3, DPP4, DUSP4, DVL3, E2F1, EEF2, EEF2K, EGFR, EIF4E, EIF4EBP1, EIF4G1, ELK1, ERBB2, ERBB3, ERCC1, ERCC4, ERCC5, ERRFI1, ESR1, ETS1, FASN, FN1, FOSL1, FOXM1, FOXO3, G6PD, GAB2, GAPDH, GATA3, GLS, GSK3B, GYS1, H2AX, HIF1A, HK2, HSBP1, HSPA1A, IGF1R, IGFBP2, IGFBP5, INPP4B, INSR, IRF1, IRS1, ITGA2, ITGB1, JAK2, JUN, KAT2A, KDR, KIT, KRT19, LCK, LDHA, MAP2K1, MAP2K2, MAPK14, MAPK8, MAPK9, MAPT, MCL1, MDM2, MET, MIF, MMP2, MSH2, MSH6, MT-CO2, MTOR, MYC, MYH11, MYH9, NAPSA, NDRG1, NDUFB4, NF2, NKX2-1, NOTCH1, NOTCH3, NR2F2, NRAS, NRG1, PARK7, PARP1, PCNA, PDCD4, PDGFRB, PDPK1, PEA15, PECAM1, PGR, PIK3CB, PIK3R1, PLCG2, PLK1, PMS2, PPIF, PREX1, PRKAA1, PRKCD, PTEN, PTGS2, PTK2, PTPN11, PXN, PYGB, PYGM, RAB25, RAD50, RAD51, RAF1, RB1, RBM15, RELA, RHEB, RICTOR, ROCK1, RPA2, RPS6, RPS6KB1, RPTOR, SCD, SDHA, SDHB, SERPINE1, SETD2, SHC1, SMAD1, SMAD3, SMAD4, SNAI1, SOD2, SRC, SRSF1, STAT3, STAT5A, STMN1, SYK, TFAM, TFRC, TGM2, TP53BP1, TSC1, TSC2, TUBA1A, TWIST2, TYRO3, UBAC1, UGT1A1, UQCRC2, VDAC1, VIM, WWTR1, XBP1, XIAP, XPA, XRCC1, YAP1, YBX1, YWHAB, YWHAE, YWHAZ
Column: oncotarget-09-18422-s004.xlsx-Previous_Standard_Ab_List_281-Unnamed_3
Caption: in the RPPA Array Core website of MD Anderson Cancer Centre is provided in **Supplementary Table 3**

Genes (214): ACACA, ACTB, ACVRL1, ADAR, AKT1S1, ANXA1, AR, ARAF, ARID1A, ATM, ATP5PD, ATR, AXL, BAD, BAK1, BAP1, BAX, BBC3, BCL2, BCL2A1, BCL2L1, BCL2L11, BECN1, BID, BRAF, BRD4, CASP3, CASP7, CASP8, CASP9, CAV1, CCNB1, CCND1, CCNE1, CD274, CD44, CDH1, CDH2, CDH3, CDK1, CDKN1A, CDKN1B, CDKN2A, CHEK1, CHEK2, CLDN7, COL6A1, COPS5, COX4I1, CTNNB1, CXCR4, DIABLO, DIRAS3, DPP4, DUSP4, DVL3, E2F1, EEF2, EEF2K, EGFR, EIF4E, EIF4EBP1, EIF4G1, ELK1, ERBB2, ERBB3, ERCC1, ERCC4, ERCC5, ERRFI1, ESR1, ETS1, FASN, FN1, FOSL1, FOXM1, FOXO3, G6PD, GAB2, GAPDH, GATA3, GLS, GSK3B, GYS1, H2AX, HIF1A, HK2, HSBP1, HSPA1A, IGF1R, IGFBP2, IGFBP5, INPP4B, INSR, IRF1, IRS1, ITGA2, ITGB1, JAK2, JUN, KAT2A, KDR, KIT, KRT19, LCK, LDHA, MAP2K1, MAP2K2, MAPK14, MAPK8, MAPK9, MAPT, MCL1, MDM2, MET, MIF, MMP2, MSH2, MSH6, MT-CO2, MTOR, MYC, MYH11, MYH9, NAPSA, NDRG1, NDUFB4, NF2, NKX2-1, NOTCH1, NOTCH3, NR2F2, NRAS, NRG1, PARK7, PARP1, PCNA, PDCD4, PDGFRB, PDPK1, PEA15, PECAM1, PGR, PIK3CB, PIK3R1, PLCG2, PLK1, PMS2, PPIF, PREX1, PRKAA1, PRKCD, PTEN, PTGS2, PTK2, PTPN11, PXN, PYGB, PYGM, RAB25, RAD50, RAD51, RAF1, RB1, RBM15, RELA, RHEB, RICTOR, ROCK1, RPA2, RPS6, RPS6KB1, RPTOR, SCD, SDHA, SDHB, SERPINE1, SETD2, SHC1, SMAD1, SMAD3, SMAD4, SNAI1, SOD2, SRC, SRSF1, STAT3, STAT5A, STMN1, SYK, TFAM, TFRC, TGM2, TP53BP1, TSC1, TSC2, TUBA1A, TWIST2, TYRO3, UBAC1, UGT1A1, UQCRC2, VDAC1, VIM, WWTR1, XBP1, XIAP, XPA, XRCC1, YAP1, YBX1, YWHAB, YWHAE, YWHAZ
Column: oncotarget-09-18422-s004.xlsx-Previous_Standard_Ab_List_283-Unnamed_3
Caption: in the RPPA Array Core website of MD Anderson Cancer Centre is provided in **Supplementary Table 3**

Genes (216): ACACA, ACTB, ACVRL1, ADAR, AKT1S1, ANXA1, AR, ARAF, ARID1A, ATM, ATP5PD, ATR, AXL, BAD, BAK1, BAP1, BAX, BBC3, BCL2, BCL2A1, BCL2L1, BCL2L11, BECN1, BID, BRAF, BRD4, CASP3, CASP7, CASP8, CASP9, CAV1, CCNB1, CCND1, CCNE1, CD274, CD44, CDH1, CDH2, CDH3, CDK1, CDKN1A, CDKN1B, CDKN2A, CHEK1, CHEK2, CLDN7, COG3, COL6A1, COPS5, COX4I1, CTNNB1, CXCR4, DIABLO, DIRAS3, DPP4, DUSP4, DVL3, E2F1, EEF2, EEF2K, EGFR, EIF4E, EIF4EBP1, EIF4G1, ELK1, ERBB2, ERBB3, ERCC1, ERCC4, ERCC5, ERRFI1, ESR1, ETS1, FASN, FN1, FOSL1, FOXM1, FOXO3, G6PD, GAB2, GAPDH, GATA3, GLS, GLUD1, GSK3B, GYS1, H2AX, HIF1A, HK2, HSBP1, HSPA1A, IGF1R, IGFBP2, IGFBP5, INPP4B, INSR, IRF1, IRS1, ITGA2, ITGB1, JAK2, JUN, KAT2A, KDR, KIT, KRT19, LCK, LDHA, MAP2K1, MAP2K2, MAPK14, MAPK8, MAPK9, MAPT, MCL1, MDM2, MET, MIF, MMP2, MSH2, MSH6, MT-CO2, MTOR, MYC, MYH11, MYH9, NAPSA, NDRG1, NDUFB4, NF2, NKX2-1, NOTCH1, NOTCH3, NR2F2, NRAS, NRG1, PARK7, PARP1, PCNA, PDCD4, PDGFRB, PDPK1, PEA15, PECAM1, PGR, PIK3CB, PIK3R1, PLCG2, PLK1, PMS2, PPIF, PREX1, PRKAA1, PRKCD, PTEN, PTGS2, PTK2, PTPN11, PXN, PYGB, PYGM, RAB25, RAD50, RAD51, RAF1, RB1, RBM15, RELA, RHEB, RICTOR, ROCK1, RPA2, RPS6, RPS6KB1, RPTOR, SCD, SDHA, SDHB, SERPINE1, SHC1, SMAD1, SMAD3, SMAD4, SNAI1, SOD2, SRC, SRSF1, STAT3, STAT5A, STMN1, SYK, TFAM, TFRC, TGM2, TP53BP1, TSC1, TSC2, TUBA1A, TWIST2, TYRO3, UBAC1, UGT1A1, UQCRC2, VDAC1, VHL, VIM, WWTR1, XBP1, XIAP, XPA, XRCC1, YAP1, YBX1, YWHAB, YWHAE, YWHAZ
Column: oncotarget-09-18422-s004.xlsx-Previous_Standard_Ab_List_284-Unnamed_3
Caption: in the RPPA Array Core website of MD Anderson Cancer Centre is provided in **Supplementary Table 3**

Genes (217): ACACA, ACTB, ACVRL1, ADAR, AKT1S1, ANXA1, AR, ARAF, ARID1A, ATM, ATP5PD, ATR, AXL, BAD, BAK1, BAP1, BAX, BBC3, BCL2, BCL2A1, BCL2L1, BCL2L11, BECN1, BID, BRAF, BRD4, CASP3, CASP7, CASP8, CASP9, CAV1, CCNB1, CCND1, CCNE1, CD274, CD44, CDH1, CDH2, CDH3, CDK1, CDKN1A, CDKN1B, CDKN2A, CHEK1, CHEK2, CLDN7, COG3, COL6A1, COPS5, COX4I1, CTNNB1, CXCR4, DIABLO, DIRAS3, DPP4, DUSP4, DVL3, E2F1, EEF2, EEF2K, EGFR, EIF4E, EIF4EBP1, EIF4G1, ELK1, ERBB2, ERBB3, ERCC1, ERCC4, ERCC5, ERRFI1, ESR1, ETS1, FASN, FN1, FOSL1, FOXM1, FOXO3, G6PD, GAB2, GAPDH, GATA3, GLS, GLUD1, GSK3B, GYS1, H2AX, HIF1A, HK2, HSBP1, HSPA1A, IGF1R, IGFBP2, IGFBP5, INPP4B, INSR, IRF1, IRS1, ITGA2, ITGB1, JAK2, JUN, KAT2A, KDR, KIT, KRT19, LCK, LDHA, MAP2K1, MAP2K2, MAPK14, MAPK8, MAPK9, MAPT, MCL1, MDM2, MET, MIF, MMP2, MSH2, MSH6, MT-CO2, MTOR, MYC, MYH11, MYH9, NAPSA, NDRG1, NDUFB4, NF2, NKX2-1, NOTCH1, NOTCH3, NR2F2, NRAS, NRG1, PARK7, PARP1, PCNA, PDCD4, PDGFRB, PDPK1, PEA15, PECAM1, PGR, PIK3CB, PIK3R1, PLCG2, PLK1, PMS2, PPIF, PREX1, PRKAA1, PRKCD, PTEN, PTGS2, PTK2, PTPN11, PXN, PYGB, PYGM, RAB25, RAD50, RAD51, RAF1, RB1, RBM15, RELA, RHEB, RICTOR, ROCK1, RPA2, RPS6, RPS6KB1, RPTOR, SCD, SDHA, SDHB, SERPINE1, SHC1, SLC16A4, SMAD1, SMAD3, SMAD4, SNAI1, SOD2, SRC, SRSF1, STAT3, STAT5A, STMN1, SYK, TFAM, TFRC, TGM2, TP53BP1, TSC1, TSC2, TUBA1A, TWIST2, TYRO3, UBAC1, UGT1A1, UQCRC2, VDAC1, VHL, VIM, WWTR1, XBP1, XIAP, XPA, XRCC1, YAP1, YBX1, YWHAB, YWHAE, YWHAZ
Column: oncotarget-09-18422-s004.xlsx-Previous_Standard_Ab_List_286-Unnamed_3
Caption: in the RPPA Array Core website of MD Anderson Cancer Centre is provided in **Supplementary Table 3**

Genes (224): ACACA, ACTB, ACVRL1, ADAR, AKT1S1, ANXA1, AR, ARAF, ARID1A, ATG3, ATG7, ATM, AXL, BAD, BAK1, BAP1, BAX, BBC3, BCL2, BCL2A1, BCL2L1, BCL2L11, BECN1, BID, BRAF, BRD4, CASP3, CASP7, CASP8, CAV1, CCNB1, CCND1, CCNE1, CD274, CD276, CD44, CDH1, CDH2, CDH3, CDK1, CDKN1A, CDKN1B, CDKN2A, CHEK1, CHEK2, CLDN7, COG3, COL6A1, COPS5, COX4I1, CTNNB1, CXCR4, DIABLO, DIRAS3, DPP4, DUSP4, DVL3, E2F1, EEF2, EEF2K, EGFR, EIF4E, EIF4EBP1, EIF4G1, ELK1, ERBB2, ERBB3, ERCC1, ERCC4, ERCC5, ERRFI1, ESR1, ETS1, FASN, FN1, FOSL1, FOXM1, FOXO3, G6PD, GAB2, GAPDH, GATA3, GLS, GLUD1, GYS1, H2AX, H2BW2, HES1, HIF1A, HK2, HSBP1, HSPA1A, IGF1R, IGFBP2, IGFBP5, INPP4B, INSR, IRF1, IRS1, ITGA2, ITGB1, JAG1, JAK2, JUN, KAT2A, KDR, KIT, KRT19, L1CAM, LCK, LDHA, MAP2K1, MAP2K2, MAPK14, MAPK8, MAPK9, MAPT, MCL1, MDM2, MET, MIF, MMP2, MSH2, MSH6, MT-CO2, MTOR, MYC, MYH11, MYH9, NAPSA, NDRG1, NDUFB4, NF2, NKX2-1, NOTCH1, NOTCH3, NR2F2, NRAS, NRG1, PARK7, PARP1, PCNA, PDCD4, PDGFRB, PDPK1, PEA15, PECAM1, PGR, PIK3CB, PIK3R1, PKM, PLCG2, PLK1, PMS2, PPIF, PREX1, PRKAA1, PRKAR1A, PRKCD, PTEN, PTGS2, PTK2, PTPN11, PXN, PYGB, PYGM, RAB25, RAD50, RAD51, RAF1, RB1, RBM15, RELA, RHEB, RICTOR, ROCK1, RPA2, RPS6, RPS6KB1, RPTOR, SCD, SDHA, SDHB, SERPINE1, SHC1, SLC16A4, SLC1A5, SMAD1, SMAD3, SMAD4, SNAI1, SOD2, SOX2, SRC, SRSF1, STAT3, STAT5A, STMN1, SYK, TFAM, TFRC, TGM2, TP53BP1, TSC1, TSC2, TUBA1A, TWIST2, TYRO3, UBAC1, UGT1A1, VDAC1, VHL, VIM, VTCN1, WWTR1, XBP1, XIAP, XPA, XRCC1, YAP1, YBX1, YWHAB, YWHAE, YWHAZ
Column: oncotarget-09-18422-s004.xlsx-Previous_Standard_Ab_List_291-Gene_Name
Caption: in the RPPA Array Core website of MD Anderson Cancer Centre is provided in **Supplementary Table 3**

Genes (229): ACACA, ACTB, ACVRL1, ADAR, AKT1S1, ANXA1, AR, ARAF, ARID1A, ATG3, ATG7, ATM, ATR, AXL, BAD, BAK1, BAP1, BAX, BBC3, BCL2, BCL2A1, BCL2L1, BCL2L11, BECN1, BID, BRAF, BRD4, CASP3, CASP7, CASP8, CAV1, CCNB1, CCND1, CCNE1, CD274, CD276, CD44, CDC25C, CDH1, CDH2, CDH3, CDK1, CDKN1A, CDKN1B, CDKN2A, CHEK1, CHEK2, CLDN7, COG3, COL6A1, COPS5, COX4I1, CTNNB1, CXCR4, DIABLO, DIRAS3, DPP4, DUSP4, DVL3, E2F1, EEF2, EEF2K, EGFR, EIF4E, EIF4EBP1, EIF4G1, ELK1, EPPK1, ERBB2, ERBB3, ERCC1, ERCC4, ERCC5, ERRFI1, ESR1, ETS1, FASN, FN1, FOSL1, FOXM1, FOXO3, G6PD, GAB2, GAPDH, GATA3, GLS, GLUD1, GYS1, H2AX, H2BW2, HES1, HIF1A, HK2, HSBP1, HSPA1A, IGF1R, IGFBP2, IGFBP5, INPP4B, INSR, IRF1, IRS1, ITGA2, ITGB1, JAG1, JAK2, JUN, KAT2A, KDR, KIT, KRT19, L1CAM, LCK, LDHA, MAP2K1, MAP2K2, MAPK14, MAPK3, MAPK8, MAPK9, MAPT, MCL1, MDM2, MET, MIF, MKNK1, MMP2, MSH2, MSH6, MT-CO2, MTOR, MYC, MYH11, MYH9, MYT1, NAPSA, NDRG1, NDUFB4, NF2, NKX2-1, NOTCH1, NOTCH3, NR2F2, NRAS, NRG1, PARK7, PARP1, PCNA, PDCD4, PDGFRB, PDPK1, PEA15, PECAM1, PGR, PIK3CB, PIK3R1, PKM, PLCG2, PLK1, PMS2, PPIF, PREX1, PRKAA1, PRKAR1A, PRKCD, PTEN, PTGS2, PTK2, PTPN11, PXN, PYGB, PYGM, RAB25, RAD50, RAD51, RAF1, RB1, RBM15, RELA, RHEB, RICTOR, ROCK1, RPA2, RPS6, RPS6KB1, RPTOR, SCD, SDHA, SDHB, SERPINE1, SHC1, SLC16A4, SLC1A5, SMAD1, SMAD3, SMAD4, SNAI1, SOD2, SOX2, SRC, SRSF1, STAT3, STAT5A, STMN1, SYK, TFAM, TFRC, TGM2, TP53BP1, TSC1, TSC2, TUBA1A, TWIST2, TYRO3, UBAC1, UGT1A1, VDAC1, VIM, VTCN1, WEE1, XBP1, XIAP, XPA, XRCC1, YAP1, YBX1, YWHAB, YWHAE, YWHAZ
Column: oncotarget-09-18422-s004.xlsx-Previous_Standard_Ab_List_298-Unnamed_3
Caption: in the RPPA Array Core website of MD Anderson Cancer Centre is provided in **Supplementary Table 3**

Genes (235): ACACA, ACTB, ADAR, AKT1S1, ANXA1, AR, ARAF, ARID1A, ATG3, ATG7, ATM, ATR, ATRX, AXL, BAD, BAK1, BAP1, BAX, BCL2, BCL2A1, BCL2L1, BCL2L11, BECN1, BID, BIRC3, BRAF, BRD4, CASP3, CASP7, CASP8, CAV1, CCNB1, CCND1, CCND3, CCNE1, CD274, CD44, CDC25C, CDH1, CDH2, CDH3, CDK1, CDKN1A, CDKN1B, CDKN2A, CHEK1, CHEK2, CLDN7, COG3, COL6A1, CREB1, CTNNB1, DIABLO, DPP4, DUSP4, E2F1, EEF2, EEF2K, EGFR, EIF4E, EIF4EBP1, EIF4G1, ELK1, ENY2, EPPK1, ERBB2, ERBB3, ERCC1, ERCC4, ERCC5, ERRFI1, ESR1, ETS1, FASN, FN1, FOSL1, FOXM1, FOXO3, G6PD, GAB2, GAPDH, GATA3, GCLM, GLS, GLUD1, GYS1, GZMB, H2AX, H2BW2, HES1, HIF1A, HK2, HSBP1, HSPA1A, HSPA5, IGF1R, IGFBP2, INPP4B, INSR, IRF1, IRS1, ITGA2, ITGB1, JAG1, JAK2, JUN, KAT2A, KDR, KIT, L1CAM, LCK, LDHA, LRP6, MAP2K1, MAPK14, MAPK3, MAPK8, MAPK9, MAPT, MCL1, MDM2, MET, MIF, MKNK1, MMP2, MSH6, MSI2, MTOR, MYC, MYH11, MYH9, MYT1, NAPSA, NDRG1, NDUFB4, NF2, NKX2-1, NOTCH1, NOTCH3, NRAS, NRG1, PAICS, PAK1, PAK4, PARK7, PARP1, PAX8, PCNA, PDCD4, PDGFRB, PDPK1, PEA15, PECAM1, PGR, PIK3CB, PIK3R1, PKM, PLCG2, PLK1, PMS2, POU5F1, PPIF, PREX1, PRKAA1, PRKAA2, PRKAR1A, PRKCD, PTEN, PTGS2, PTK2, PTPN11, PXN, RAB25, RAD50, RAD51, RAF1, RB1, RBM15, RELA, RHEB, RICTOR, ROCK1, RPA2, RPS6, RPS6KB1, RPTOR, SCD, SDHA, SERPINE1, SHC1, SLC16A4, SLC1A5, SMAD1, SMAD3, SMAD4, SNAI1, SOD1, SOD2, SOX2, SRC, SRSF1, STAT3, STAT5A, STMN1, SYK, TFAM, TFRC, TGM2, TP53BP1, TRIM25, TSC1, TSC2, TUBA1A, TUFM, TWIST2, TYRO3, UBAC1, UGT1A1, ULK1, VASP, VDAC1, VIM, VTCN1, WEE1, WIPI1, WIPI2, XBP1, XPA, XRCC1, YAP1, YBX1, YWHAB, YWHAE, YWHAZ, ZAP70
Column: oncotarget-09-18422-s004.xlsx-Previous_Standard_Ab_List_302-Unnamed_3
Caption: in the RPPA Array Core website of MD Anderson Cancer Centre is provided in **Supplementary Table 3**

Genes (234): ACACA, ACTB, ADAR, AKT1S1, ANXA1, AR, ARAF, ARID1A, ATG3, ATG7, ATM, ATR, AXL, BABAM1, BAD, BAK1, BAP1, BAX, BCL2, BCL2L1, BCL2L11, BECN1, BID, BIRC3, BRAF, BRD4, CASP3, CASP7, CASP8, CAV1, CCNB1, CCND1, CCND3, CCNE1, CD274, CD4, CD44, CDC25C, CDH1, CDH2, CDH3, CDK1, CDKN1A, CDKN1B, CDKN2A, CHEK1, CHEK2, CLDN7, COG3, COL6A1, CREB1, CTNNB1, DIABLO, DUSP4, E2F1, EEF2, EEF2K, EGFR, EIF4E, EIF4EBP1, EIF4G1, ELK1, ENY2, EPPK1, ERBB2, ERBB3, ERCC1, ERCC4, ERCC5, ERRFI1, ESR1, ETS1, FASN, FN1, FOXM1, FOXO3, G6PD, GAB2, GAPDH, GATA3, GCLM, GLS, GLUD1, GYS1, GZMB, H2AX, H2BC3, HES1, HIF1A, HK2, HSBP1, HSPA1A, HSPA5, IGF1R, IGFBP2, INPP4B, INSR, IRF1, IRS1, ITGA2, ITGB1, JAG1, JAK2, JUN, KAT2A, KDR, KIT, LCK, LDHA, LRP6, MAP2K1, MAPK14, MAPK3, MAPK8, MAPK9, MAPT, MCL1, MDM2, MET, MIF, MKNK1, MMP2, MS4A1, MSH6, MSI2, MTOR, MYC, MYH11, MYH9, MYT1, NAPSA, NDRG1, NDUFB4, NF2, NKX2-1, NOTCH1, NOTCH3, NRAS, NRG1, PAICS, PAK1, PAK4, PARK7, PARP1, PCNA, PDCD4, PDGFRB, PDPK1, PEA15, PECAM1, PGR, PIK3CB, PIK3R1, PKM, PLCG2, PLK1, PMS2, POU5F1, PPIF, PREX1, PRKAA1, PRKAA2, PRKAR1A, PRKCD, PTEN, PTGS2, PTK2, PTPN11, PTPRC, PXN, RAB25, RAD50, RAD51, RAF1, RB1, RBM15, RELA, RHEB, RICTOR, RPA2, RPS6, RPS6KB1, RPTOR, SCD, SDHA, SERPINE1, SHC1, SLC16A4, SLC1A5, SLFN11, SMAD1, SMAD3, SMAD4, SNAI1, SOD1, SOD2, SOX2, SRC, SRSF1, STAT3, STAT5A, STMN1, SYK, TFAM, TFRC, TGM2, TNFRSF4, TP53BP1, TRIM25, TSC1, TSC2, TUBA1A, TUFM, TWIST2, TYRO3, UBAC1, UGT1A1, ULK1, VASP, VDAC1, VIM, VTCN1, WEE1, WIPI1, WIPI2, WWTR1, XBP1, XPA, XRCC1, YAP1, YBX1, YWHAB, YWHAZ, ZAP70
Column: oncotarget-09-18422-s004.xlsx-List_of_antibodies-Unnamed_3
Caption: in the RPPA Array Core website of MD Anderson Cancer Centre is provided in **Supplementary Table 3**

Paper: PMC5915082
